Source: Rummagene, which extracts columns of genes from supplementary tables. Genes are given as human symbols even where the study used another organism, and not in the table's order.

Genes (5): BDNF, DLG4, GAPDH, SYP, CREB1
Column: 12868_2025_Article_935.nxml-Table_1-Gene_Name

Paper: PMC11846353
